Paper: PMC11511201
Source: Rummagene, which extracts columns of genes from supplementary tables. Genes are given as human symbols even where the study used another organism, and not in the table's order.

Column: plants-13-02858.nxml-Table_1-Environmental_Variables
Genes (5): KNG1, SGSM3, LONP1, LAT, KCNMA1
